Paper: PMC6852727
Gene lists read by software from the paper's tables and supplementary files (Rummagene). Names were converted to human gene symbols, whatever the organism studied; row order is not kept.

Column: 12943_2019_1094_MOESM2_ESM.xls-Table_S4-Table_S5_Over-lapping_analysis_of_circ-HuR-binding_protein_with_RNA_binding_protein_and_transcription_factor
Caption: transcription factors (TFs, http://www.genomatix.de) indicated six potential circ-HuR-interacting partners (Fig. 3a and Additional file **2**)  Additional file 2: Table S5. Over-lapping analysis of circ-HuR-binding protein with RNA binding protein and transcription factor
Genes (582): AARS1, ABCD3, ACADM, ACADVL, ACAT1, ACLY, ACO2, ACSL3, ACTN4, ACTR2, ADAR, ADGRG6, ADK, ADRM1, AGRN, AHNAK, AIMP2, AK2, ALB, ALDH18A1, ALDOA, ALPI, ALPL, ALPP, ANP32E, ANXA1, ANXA2, ANXA5, AP2B1, AP2M1, API5, ARCN1, ARF3, ARF4, ARPC1B, ASNS, ASS1, ATAD3A, ATP1A3, ATP2A2, ATP2B1, ATP5F1A, ATP5F1B, ATP5F1C, ATP5ME, ATP5MF, ATP5PB, ATP5PO, AURKB, BAG2, BAG3, BANF1, BASP1, BSG, BUB3, CALR, CALU, CANX, CAPG, CAPRIN1, CAPZA1, CAPZA2, CAPZB, CBX3, CCAR2, CCT2, CCT3, CCT4, CCT5, CCT7, CCT8, CD9, CDK1, CDKN2A, CEP55, CFL1, CHD4, CHTOP, CISD1, CKAP4, CKB, CLIC1, CLIC4, CLTC, CLU, CNBP, CNN2, CNPY2, COL4A1, COL4A2, COLGALT1, COPA, COPB1, COX6C, CPS1, CPT1A, CROCC2, CS, CSNK1A1, CTNND1, CYFIP1, DARS1, DBN1, DDOST, DDX17, DDX19A, DDX21, DDX31, DDX39A, DDX3X, DDX46, DDX5, DECR1, DHX15, DHX9, DNAJA1, DNAJA2, DNAJA3, DNM2, DNTTIP2, DSG2, DSP, DYNC1H1, ECH1, ECI1, EEF1A1, EEF1D, EEF1G, EEF2, EFTUD2, EHD2, EIF2S1, EIF2S3, EIF3B, EIF4A1, EIF4A3, EIF5A, EIF6, ELAVL1, EMD, ENO1, EPPK1, EPRS1, ERCC3, ERLIN1, ETFA, ETFB, EZR, FARSA, FASN, FBL, FKBP8, FLG2, FLNA, FLNB, FN1, FOLR1, FYTTD1, G3BP1, G6PD, GANAB, GAPDH, GART, GFPT1, GLUD1, GNAI3, GNB1, GNL3, GOT2, GPI, GPX3, GRIN2D, GSN, GSTK1, GSTM3, GSTP1, GTF2I, H1-10, H1-4, H1-5, H2AC11, H2AC21, H2AC4, H2BC11, H2BC12, H3C1, H3C15, HADHA, HADHB, HBG1, HDAC1, HDGF, HK1, HK2, HLA-B, HNRNPA1, HNRNPA2B1, HNRNPA3, HNRNPAB, HNRNPC, HNRNPF, HNRNPH1, HNRNPH2, HNRNPH3, HNRNPK, HNRNPL, HNRNPM, HNRNPR, HNRNPU, HNRNPUL1, HNRNPUL2, HRNR, HSD17B10, HSD17B4, HSP90AA1, HSP90AB1, HSP90B1, HSPA1A, HSPA5, HSPA8, HSPA9, HSPB1, HSPD1, HSPE1, HSPG2, HSPH1, IDH2, IMMT, IMPDH2, INA, INF2, IQGAP1, IRS2, ITPR1, ITPRID2, JUP, KHDRBS1, KHSRP, KIAA1671, KIF23, KLF4, KPNB1, LAMA5, LARS1, LBR, LDHA, LDHB, LIG3, LIMA1, LMNA, LMNB1, LMNB2, LMO7, LONP1, LRPPRC, LRRC59, LUC7L, LUZP1, MACROD1, MACROH2A1, MAP2K2, MAP4, MAP7, MAT2A, MATR3, MCCC1, MCM2, MCM3, MCM4, MCM5, MCM6, MCM7, MDH1, MDH2, MIF, MISP, MLF2, MOB1B, MPRIP, MRPL47, MSH2, MT-CO2, MTHFD1, MTHFD1L, MYBBP1A, MYH10, MYH9, MYL12B, MYL6, MYO1B, MYO1C, MYO1E, MYO6, NAP1L1, NAT10, NDUFA10, NDUFA13, NDUFB4, NDUFS3, NIBAN2, NID2, NIFK, NONO, NOP16, NOP53, NOP58, NPM1, NRAS, NSDHL, NTPCR, NUCLEOLIN, NUMA1, NUP153, NUP155, NUP160, NUP188, NUP205, NUP210, NUP214, NUP85, NUP88, OGDH, OXCT1, OXSR1, P4HA1, P4HB, PABPC1, PABPC4, PAICS, PARK7, PARP1, PAWR, PCBP1, PCBP2, PCK2, PCNA, PDCD10, PDCD4, PDCD6, PDHB, PDHX, PDIA3, PFKP, PFN1, PFN2, PGAM1, PGK1, PGRMC2, PHB1, PHB2, PHGDH, PICALM, PKM, PKP2, PKP3, PKP4, PLEC, PLOD1, PMPCB, PMVK, POLR1C, PON2, POR, PPIA, PPM1G, PPP1CC, PPP1R9A, PPP1R9B, PPP4C, PRC1, PRDX1, PRDX2, PRDX3, PRDX6, PRKAR2A, PRKCSH, PRKDC, PROSER2, PRPF19, PRPF40A, PSMA7, PSMC1, PSMC2, PSMC6, PSMD11, PSMD2, PSMD3, PTBP1, PTBP3, PTGES2, PTGES3, RAB10, RAB11A, RAB13, RAB14, RAB2A, RAB5C, RAB7A, RAB8A, RAC1, RACGAP1, RACK1, RAE1, RAI14, RALA, RAN, RANBP2, RANGAP1, RAP1A, RARS1, RBM14, RBM26, RCN1, RECQL, REPIN1, RFC3, RHOA, RHOG, RNH1, RPL10, RPL10A, RPL11, RPL12, RPL13, RPL13A, RPL14, RPL15, RPL17, RPL18, RPL18A, RPL19, RPL21, RPL22, RPL23, RPL24, RPL26, RPL27, RPL28, RPL3, RPL30, RPL32, RPL35, RPL36A, RPL38, RPL39, RPL4, RPL5, RPL6, RPL7, RPL7A, RPL8, RPL9, RPLP0, RPN1, RPN2, RPS11, RPS12, RPS13, RPS14, RPS15A, RPS16, RPS17, RPS18, RPS2, RPS23, RPS24, RPS26, RPS27, RPS27A, RPS3, RPS3A, RPS4X, RPS5, RPS6, RPS7, RPS8, RPS9, RPSA, RRP12, RUVBL1, RUVBL2, S100A10, S100A4, SACK1B, SACK1H, SCIN, SCRIB, SDHA, SEC22B, SERPINH1, SET, SF3B3, SFPQ, SFXN3, SHMT2, SIPA1L1, SLC16A1, SLC25A1, SLC25A10, SLC25A11, SLC25A13, SLC25A3, SLC25A5, SLC2A1, SLC3A2, SLC7A5, SMC1A, SMC2, SMC3, SND1, SNRPD3, SNRPE, SNU13, SPTAN1, SPTBN1, SPTLC1, SRP14, SRRM2, SRSF1, SRSF3, SSB, SSBP1, SSR4, SUB1, SUMO3, SUN2, SURF4, SVIL, SYNCRIP, SYNM, SYNPO, TAGLN2, TALDO1, TARDBP, TARS1, TCOF1, TFRC, TJP1, TKT, TMED4, TMEM109, TMOD3, TMPO, TNPO1, TPI1, TPM3, TPM4, TPR, TRAP1, TRIM25, TRIM27, TRIM28, TRIM29, TRMT1L, TUBA1B, TUBA1C, TUBB, TUBB4B, TUBB6, TUBG1, TUFM, UBA1, UBAP2L, UGDH, UQCRC1, UQCRC2, USP5, UTP18, VARS1, VAT1, VCP, VDAC1, VDAC2, VPS35, VTN, XPOT, XRCC6, YWHAB, YWHAE, YWHAG, YWHAZ, ZNF185

Column: 12943_2019_1094_MOESM2_ESM.xls-Table_S4-Unnamed_1
Genes (1340): A1CF, AATF, ABCF1, ABT1, ACAA2, ACIN1, ACTB, ACTN1, ACTN4, ADAR, ADARB1, ADARB2, ADD1, ADK, AEN, AFF2, AGO1, AGO3, AHNAK, AKAP1, AKAP17A, AKAP8, AKAP8L, ALDH18A1, ALDH6A1, ALDOA, ALG13, ALKBH5, ALYREF, ANKHD1, ANKRD17, ANP32A, ANP32B, ANXA11, ANXA2, ANXA7, APEH, APEX1, API5, APOBEC3B, APOBEC3C, APOBEC3F, APOBEC3H, AQR, ARCN1, ARF1, ARHGEF1, ARL6IP4, ASCC3, ASS1, ATP5F1A, ATP5F1C, ATXN2, ATXN2L, BAG4, BCAS2, BCCIP, BCLAF1, BICC1, BMS1, BOP1, BRDT, BRIX1, BST2, BTF3, BUD13, BUD23, BUD31, BYSL, BZW1, BZW2, C11orf68, C12orf43, C14orf93, C19orf47, C1QBP, C1orf35, C1orf52, C2orf15, C4BPA, CACTIN, CALR, CANX, CAPRIN1, CASC3, CAST, CAVIN1, CCAR1, CCAR2, CCDC12, CCDC124, CCDC137, CCDC47, CCDC59, CCDC86, CCDC9, CCDC9B, CCT3, CCT4, CCT6A, CD2BP2, CDC40, CDC42EP4, CDC5L, CDK11B, CDK12, CDK13, CDKN2A, CEBPZ, CELF2, CELF3, CELF4, CELF5, CELF6, CFAP20, CFAP65, CGGBP1, CHCHD1, CHD2, CHD3, CHERP, CHLSN, CHTOP, CIRBP, CIRSR, CISD2, CKAP4, CLASRP, CLK1, CLK2, CLK3, CLK4, CLNS1A, CLP1, CLTC, CMSS1, CNBP, CNN3, CNOT1, CNOT4, COA6, COL14A1, CORO1A, CPEB1, CPEB2, CPEB3, CPEB4, CPNE3, CPSF1, CPSF2, CPSF3, CPSF4, CPSF6, CPSF7, CRKL, CRNKL1, CS, CSDE1, CSNK1E, CSRP1, CSTB, CSTF1, CSTF2, CSTF2T, CSTF3, CTNNA1, CTNNBL1, CWC15, CWC22, CWC25, CWC27, DAP3, DARS1, DAZ1, DAZ2, DAZ3, DAZ4, DAZAP1, DAZL, DBR1, DCAF13, DCD, DCN, DDX1, DDX10, DDX17, DDX18, DDX20, DDX21, DDX23, DDX24, DDX27, DDX28, DDX31, DDX39A, DDX39B, DDX3X, DDX41, DDX42, DDX46, DDX47, DDX49, DDX5, DDX50, DDX51, DDX52, DDX54, DDX55, DDX56, DDX6, DEK, DHX15, DHX16, DHX29, DHX30, DHX32, DHX33, DHX34, DHX35, DHX36, DHX38, DHX57, DHX8, DHX9, DIAPH1, DIDO1, DIMT1, DIS3, DKC1, DMGDH, DNAJC17, DNAJC2, DNAJC21, DNAJC8, DNM1, DNTTIP2, DROSHA, DSP, DUS3L, DUSP11, DUSP14, DUT, DYNC1H1, DYNC1LI1, DZIP3, EBNA1BP2, ECH1, EDF1, EED, EEF1A1, EEF1G, EEF2, EFTUD2, EIF1, EIF1AX, EIF1B, EIF2AK2, EIF2D, EIF2S1, EIF2S2, EIF3A, EIF3CL, EIF3D, EIF3E, EIF3G, EIF3H, EIF3J, EIF3L, EIF4A1, EIF4A2, EIF4A3, EIF4B, EIF4E, EIF4E2, EIF4ENIF1, EIF4G1, EIF4G2, EIF4G3, EIF4H, EIF5, EIF5A, EIF5A2, EIF5B, ELAC2, ELAPOR1, ELAVL1, ELAVL2, ELAVL3, ELAVL4, EMG1, ENO1, ENOX1, EPPK1, ERAL1, ERH, ERI3, ESF1, ESRP1, ESRP2, ESS2, ETF1, EWSR1, EXOSC1, EXOSC10, EXOSC2, EXOSC4, EXOSC6, EXOSC9, EZR, FAM120A, FAM120C, FAM133B, FAM32A, FAM50A, FARSA, FARSB, FASN, FASTK, FASTKD1, FASTKD2, FASTKD3, FASTKD4, FASTKD5, FAU, FBL, FBLL1, FBRSL1, FCF1, FDPS, FIP1L1, FKBP3, FKBP4, FLNA, FLNB, FLYWCH2, FMR1, FNDC3A, FNDC3B, FRG1, FSAF1, FSCN1, FTSJ3, FUBP1, FUBP3, FUS, FXR2, FYTTD1, G3BP1, G3BP2, GANAB, GAR1, GCN1, GDI2, GEMIN5, GEMIN6, GEMIN7, GEMIN8, GFM1, GIGYF2, GLRX3, GNL2, GNL3, GNL3L, GOLGB1, GOT2, GPATCH1, GPATCH4, GPATCH8, GPX4, GRB2, GRN, GRSF1, GRWD1, GSPT1, GSPT2, GTF2E2, GTF2F1, GTF2F2, GTPBP1, GTPBP10, GTPBP4, H1-0, H1-10, H1-2, H1-3, H1-4, H1-5, H4C15, H4C8, HADHB, HARS2, HDAC2, HDGF, HDLBP, HEATR1, HEATR6, HELZ, HELZ2, HERC5, HEXIM1, HLA-A, HLTF, HMG20B, HMGB1, HMGB2, HMGB3, HMGCS2, HMGN2, HMGN5, HNRNPA0, HNRNPA1, HNRNPA1L2, HNRNPA2B1, HNRNPA3, HNRNPAB, HNRNPC, HNRNPCL1, HNRNPD, HNRNPDL, HNRNPF, HNRNPH1, HNRNPH2, HNRNPH3, HNRNPK, HNRNPL, HNRNPLL, HNRNPM, HNRNPR, HNRNPU, HNRNPUL1, HNRNPUL2, HOXB6, HSD17B10, HSP90AA1, HSP90AB1, HSP90B1, HSPA1A, HSPA1B, HSPA1L, HSPA5, HSPA8, HSPA9, HSPB1, HSPD1, HSPE1, HSPG2, HTATSF1, HUWE1, IBA57, IFI16, IFIT2, IFIT5, IGF2BP1, IGF2BP2, IGF2BP3, ILF2, ILF3, IMMT, IMP3, IMP4, INTS6, IPO5, ISG20L2, ISY1, IVNS1ABP, JMJD6, JUN, KCTD12, KHDRBS1, KHDRBS2, KHDRBS3, KHSRP, KIF1C, KMT2C, KNOP1, KPNA2, KPNB1, KRI1, KRR1, KRT18, KTN1, KYAT3, L1TD1, LARP1, LARP1B, LARP4, LARP4B, LARP7, LAS1L, LBR, LGALS1, LGALS3, LGTN, LIN28A, LIN28B, LLPH, LRP1, LRPPRC, LRRC47, LRRC59, LSG1, LSM1, LSM10, LSM14A, LSM14B, LSM2, LSM3, LSM4, LSM5, LSM6, LSM7, LTA4H, LUC7L, LUC7L2, LUC7L3, LYAR, MACF1, MAGOH, MAGOHB, MAK16, MANF, MAP3K20, MAP4, MAPRE1, MARK2, MATR3, MAZ, MBNL1, MBNL2, MBNL3, MCAT, MDH2, MDN1, MECP2, MEPCE, METAP2, METTL16, MEX3A, MEX3B, MEX3C, MEX3D, MFAP1, MKI67, MKRN1, MKRN2, MOV10, MPHOSPH10, MRM1, MRM3, MRPL1, MRPL10, MRPL11, MRPL13, MRPL14, MRPL15, MRPL19, MRPL2, MRPL20, MRPL21, MRPL22, MRPL27, MRPL28, MRPL3, MRPL32, MRPL37, MRPL39, MRPL4, MRPL40, MRPL41, MRPL42, MRPL43, MRPL44, MRPL45, MRPL54, MRPL9, MRPS11, MRPS12, MRPS14, MRPS15, MRPS18C, MRPS21, MRPS23, MRPS24, MRPS26, MRPS27, MRPS28, MRPS30, MRPS31, MRPS35, MRPS5, MRPS7, MRPS9, MRTO4, MSI1, MSI2, MTCL1, MTDH, MTERF1, MTHFSD, MTIF2, MTO1, MTPAP, MTREX, MYBBP1A, MYEF2, MYH9, MYO18A, MYO5A, MYOD1, NAA15, NAA38, NACA, NACA2, NAF1, NAP1L1, NAP1L4, NASP, NAT10, NBPF10, NCBP1, NCBP2, NCBP3, NCOA5, NDUFV3, NELFE, NFX1, NGDN, NGRN, NHP2, NIP7, NKAP, NKRF, NLRP11, NMD3, NME1, NMT1, NOA1, NOC2L, NOC3L, NOC4L, NOL10, NOL11, NOL12, NOL3, NOL6, NOL7, NOL8, NOLC1, NOM1, NOMO1, NOMO2, NOMO3, NONO, NOP14, NOP16, NOP2, NOP53, NOP56, NOP58, NOP9, NOSIP, NOVA1, NOVA2, NPM1, NPM3, NQO1, NSA2, NSRP1, NSUN2, NSUN5, NTPCR, NUCKS1, NUCLEOLIN, NUDT16L1, NUDT21, NUFIP2, NUMA1, NUP42, NUSAP1, NVL, NXF1, OASL, OLA1, OTUD4, P4HB, PA2G4, PABPC1, PABPC3, PABPC4, PABPC4L, PABPC5, PABPN1, PAK1IP1, PAPOLA, PAPOLB, PARN, PARP1, PARP12, PATL1, PAXBP1, PCBP1, PCBP2, PCBP3, PCBP4, PCDH20, PCDHGA9, PCF11, PCSK9, PDAP1, PDCD11, PDCD7, PDIA3, PDIA4, PDIA6, PEBP1, PEF1, PEG10, PELP1, PES1, PFN1, PHAX, PHF5A, PHF6, PIN4, PKM, PKN2, PLEC, PLRG1, PNISR, PNN, PNO1, PNPT1, POLDIP3, POLR1E, POLR1F, POLR1G, POLR2A, POLR2B, POLR2C, POLR2D, POLR2E, POLR2F, POLR2G, POLR2H, POLR2I, POLR2J, POLR2K, POLR2L, POLRMT, POP1, POP7, POU5F1, PPAN, PPAN-P2RY11, PPARGC1A, PPHLN1, PPIA, PPIB, PPIE, PPIG, PPIH, PPIL1, PPIL2, PPIL3, PPIL4, PPP1CC, PPP1R10, PPP1R8, PPP1R9B, PPP2CA, PPP2R1A, PPP4R2, PPRC1, PPWD1, PQBP1, PRDX1, PRKDC, PRKRA, PRMT1, PRMT5, PRMT7, PRP4K, PRPF18, PRPF19, PRPF3, PRPF31, PRPF38A, PRPF38B, PRPF39, PRPF4, PRPF40A, PRPF40B, PRPF6, PRPF8, PRR3, PRRC2A, PRRC2B, PRRC2C, PSIP1, PSMC1, PSMD4, PSPC1, PTBP1, PTBP2, PTCD1, PTCD2, PTCD3, PTPN1, PTRH1, PUF60, PUM1, PUM2, PUM3, PURA, PURB, PURG, PUS1, PUS7, PWP1, PWP2, PYM1, QKI, R3HDM1, R3HDM2, RADX, RALY, RALYL, RAMAC, RAN, RARS2, RAVER1, RAVER2, RBBP6, RBFOX1, RBFOX2, RBFOX3, RBM10, RBM11, RBM12, RBM12B, RBM14, RBM15, RBM15B, RBM17, RBM19, RBM20, RBM22, RBM23, RBM24, RBM25, RBM26, RBM27, RBM28, RBM3, RBM33, RBM34, RBM38, RBM39, RBM4, RBM41, RBM42, RBM45, RBM46, RBM47, RBM4B, RBM5, RBM6, RBM7, RBM8A, RBMS1, RBMS2, RBMS3, RBMX, RBMX2, RBMXL1, RBMXL2, RBMY1A1, RBMY1B, RBMY1D, RBMY1E, RBMY1F, RBMY1J, RBPMS, RBPMS2, RC3H1, RC3H2, RCC1L, RCC2, RDX, REPIN1, REXO4, RIDA, RIMS1, RNPC3, RNPS1, ROCK2, RP9, RPF1, RPF2, RPGR, RPL10, RPL10A, RPL11, RPL12, RPL13, RPL13A, RPL14, RPL15, RPL17, RPL18A, RPL19, RPL21, RPL22, RPL22L1, RPL23, RPL23A, RPL24, RPL26, RPL27, RPL27A, RPL28, RPL29, RPL3, RPL30, RPL31, RPL32, RPL35, RPL35A, RPL36, RPL36A, RPL37A, RPL4, RPL5, RPL6, RPL7, RPL7A, RPL7L1, RPL8, RPLP0, RPN1, RPP25, RPP25L, RPP30, RPS10, RPS11, RPS12, RPS13, RPS14, RPS15, RPS15A, RPS16, RPS17, RPS18, RPS19, RPS19BP1, RPS2, RPS21, RPS23, RPS24, RPS25, RPS26, RPS27, RPS27A, RPS27L, RPS28, RPS3, RPS3A, RPS4X, RPS5, RPS6, RPS7, RPS8, RPS9, RPSA, RPUSD2, RPUSD3, RPUSD4, RRAGC, RRBP1, RRP1, RRP12, RRP15, RRP1B, RRP36, RRP7A, RRP8, RRP9, RRS1, RSL1D1, RSRC1, RSRC2, RTCA, RTCB, RTF1, RTN4, RTRAF, S100A16, S100A4, SAFB, SAFB2, SAMD4A, SAMD4B, SAMSN1, SAP18, SARNP, SARS2, SART1, SART3, SBDS, SCAF1, SCAF11, SCAF4, SCAF8, SCG3, SCNM1, SDAD1, SEC23IP, SEC61A1, SEC61B, SEC63, SECISBP2, SECISBP2L, SELENOH, SERPINH1, SF1, SF3A1, SF3A2, SF3A3, SF3B1, SF3B2, SF3B3, SF3B4, SF3B5, SF3B6, SFPQ, SFSWAP, SLBP, SLC16A3, SLC25A11, SLC25A5, SLC35G6, SLC3A2, SLIRP, SLTM, SLU7, SLX9, SMC1A, SMG1, SMN1, SMNDC1, SMU1, SND1, SNIP1, SNRNP200, SNRNP25, SNRNP27, SNRNP35, SNRNP40, SNRNP48, SNRNP70, SNRPA, SNRPA1, SNRPB, SNRPB2, SNRPC, SNRPD1, SNRPD2, SNRPD3, SNRPE, SNRPF, SNRPG, SNRPN, SNTB2, SNW1, SON, SORBS2, SPATS2, SPATS2L, SPEN, SPOUT1, SPTAN1, SPTBN1, SREK1, SREK1IP1, SRFBP1, SRP14, SRP19, SRP54, SRP68, SRP72, SRPK1, SRPK2, SRPK3, SRPRA, SRRM1, SRRM2, SRRM3, SRRM4, SRRT, SRSF1, SRSF10, SRSF11, SRSF12, SRSF2, SRSF3, SRSF4, SRSF5, SRSF6, SRSF7, SRSF8, SRSF9, SSB, SSBP1, SSBP3, SSR1, SSRP1, STAU1, STAU2, STIP1, STRAP, STRBP, STXBP1, SUB1, SUCLG1, SUGP1, SUGP2, SUMO1, SUMO2, SUPT16H, SUPT5H, SUPT6H, SUPV3L1, SURF2, SURF6, SYF2, SYNCRIP, SYNE1, TACO1, TAF15, TAGLN2, TARDBP, TASOR, TBCA, TBL2, TBL3, TCEA1, TCERG1, TCF20, TCF25, TCOF1, TCP1, TDRD3, TEFM, TENT4B, TENT5A, TES, TEX10, TFAM, TFB1M, TFB2M, TFIP11, TFRC, TGS1, THOC1, THOC2, THOC3, THOC5, THOC6, THOC7, THRAP3, THUMPD1, TIA1, TIAL1, TMA16, TMSB4X, TNPO1, TNRC6A, TNRC6B, TNS1, TOP1, TOP2A, TOP3B, TPD52L2, TPI1, TPR, TPT1, TRA2A, TRA2B, TRAP1, TRIM25, TRIM28, TRIM56, TRIP6, TRMT1, TRMT10A, TRMT10C, TRMT1L, TRMT2A, TRMT6, TRNAU1AP, TRPT1, TRUB2, TSEN2, TSEN34, TSEN54, TSFM, TSLIG3A, TSLIG3B, TSNAX, TSR1, TTF2, TUBB, TUFM, TUT1, TUT4, TUT7, TWF2, TXN, TXNL4A, TXNL4B, U2AF1, U2AF1L4, U2AF2, U2SURP, UBA1, UBAP2, UBAP2L, UBC, UBE2D1, UBE2I, UBE2L3, UBE2N, UBE2O, UBFD1, UBTF, UCHL5, UNK, UPF1, UPF3B, URB1, URB2, USB1, USO1, USP10, USP36, USP39, UTP11, UTP14A, UTP14C, UTP15, UTP18, UTP20, UTP23, UTP25, UTP3, UTP4, UTP6, VCP, VIRMA, WBP11, WBP4, WDR25, WDR3, WDR33, WDR36, WDR43, WDR46, WDR6, WDR75, WDR77, WDR83, WT1, WTAP, XAB2, XIRP1, XPO1, XPO5, XRCC5, XRCC6, XRN1, XRN2, YARS1, YARS2, YBX1, YBX2, YJU2, YLPM1, YTHDC1, YTHDC2, YTHDF1, YTHDF2, YTHDF3, YWHAE, YWHAG, YWHAH, YWHAZ, ZBTB11, ZC3H10, ZC3H11A, ZC3H13, ZC3H14, ZC3H15, ZC3H18, ZC3H4, ZC3H7A, ZC3H7B, ZC3H8, ZC3HAV1, ZCCHC17, ZCCHC24, ZCCHC3, ZCCHC7, ZCCHC8, ZCCHC9, ZCRB1, ZFC3H1, ZFP36, ZFP36L1, ZFP36L2, ZFR, ZMAT2, ZMAT3, ZMAT5, ZNF106, ZNF138, ZNF207, ZNF326, ZNF346, ZNF385A, ZNF579, ZNF593, ZNF598, ZNF622, ZNF638, ZNF768, ZNFX1, ZNHIT6, ZRANB2, ZRSR2, ZYX

Column: 12943_2019_1094_MOESM2_ESM.xls-Table_S4-Unnamed_2
Genes (1310): ABL1, ABT1, ADNP2, AFF2, AFF3, AHCTF1, AHR, AIRE, AK6, AKNA, ALX1, ALX3, ALX4, ANKRD30A, AR, ARGFX, ARHGAP35, ARID3A, ARID3B, ARID5A, ARID5B, ARNT, ARNT2, ARX, ASCL1, ASCL2, ASCL3, ASCL4, ASF1A, ASF1B, ATF1, ATF2, ATF3, ATF4, ATF5, ATF6, ATF6B, ATF7, ATOH1, ATOH7, ATOH8, BACH1, BACH2, BARHL1, BARHL2, BARX1, BARX2, BATF, BATF2, BATF3, BAZ2B, BBX, BCL11A, BCL11B, BCL6, BCL6B, BCLAF1, BDP1, BHLHA15, BHLHE22, BHLHE23, BHLHE40, BHLHE41, BMAL1, BMAL2, BNC1, BNC2, BORCS8, BORCS8-MEF2B, BPTF, BRCA2, BRF1, BRF2, BSX, BTAF1, BTF3, BUD31, CAMTA1, CAMTA2, CARF, CASZ1, CAVIN1, CBFA2T2, CBFA2T3, CBFB, CCDC169, CCDC169-SOHLH2, CCNH, CDCA7, CDCA7L, CDH2, CDK9, CDX1, CDX2, CDX4, CEBPA, CEBPB, CEBPD, CEBPE, CEBPG, CEBPZ, CERS2, CERS3, CERS4, CERS5, CFAP20, CHD5, CIC, CLOCK, CNBP, CREB1, CREB3, CREB3L1, CREB3L2, CREB3L3, CREB3L4, CREB5, CREBL2, CREM, CRX, CSRNP1, CSRNP3, CTCF, CTCFL, CUX1, CUX2, DBP, DBX1, DBX2, DDIT3, DEAF1, DLX1, DLX2, DLX3, DLX4, DLX5, DLX6, DMBX1, DMRT1, DMRT2, DMRT3, DMRTA1, DMRTA2, DMRTB1, DMRTC1, DMRTC1B, DMRTC2, DMTF1, DPRX, DRGX, DUX1, DUX3, DUX5, DUXA, E2F1, E2F2, E2F3, E2F4, E2F5, E2F6, E2F7, E2F8, E4F1, EAPP, EBF1, EBF2, EBF3, EBF4, EGR1, EGR2, EGR3, EGR4, EHF, ELF1, ELF2, ELF3, ELF4, ELF5, ELK1, ELK3, ELK4, ELL, ELL2, ELL3, ELOA, ELOA2, ELOB, ELOC, ELP2, ELP3, ELP4, EMX1, EMX2, EN1, EN2, ENO1, EOMES, EPAS1, ERBB2, ERCC2, ERCC3, ERCC8, ERF, ERG, ESR1, ESR2, ESRRA, ESRRB, ESRRG, ESX1, ETS1, ETS2, ETV1, ETV2, ETV3, ETV4, ETV5, ETV6, ETV7, EVX1, EVX2, FAM170A, FEV, FIGLA, FLI1, FOS, FOSB, FOSL1, FOSL2, FOXA1, FOXA2, FOXA3, FOXB1, FOXC1, FOXC2, FOXD1, FOXD2, FOXD3, FOXD4, FOXD4L1, FOXD4L3, FOXD4L4, FOXD4L6, FOXE1, FOXE3, FOXF1, FOXF2, FOXG1, FOXH1, FOXI1, FOXI2, FOXJ1, FOXJ2, FOXJ3, FOXK2, FOXL1, FOXL2, FOXM1, FOXN1, FOXN2, FOXN3, FOXN4, FOXO1, FOXO3, FOXO4, FOXO6, FOXP1, FOXP2, FOXP3, FOXP4, FOXQ1, FOXR1, FOXR2, FOXS1, FUBP1, FUBP3, GABPA, GABPB1, GABPB2, GATA1, GATA2, GATA3, GATA4, GATA5, GATA6, GATAD1, GBX1, GBX2, GCM1, GCM2, GFI1, GFI1B, GLI1, GLI2, GLI3, GLI4, GLIS1, GLIS2, GLIS3, GLMP, GMEB1, GMEB2, GPN1, GRHL1, GRHL2, GRHL3, GSC, GSC2, GSX1, GSX2, GTF2A1, GTF2A1L, GTF2A2, GTF2B, GTF2E1, GTF2E2, GTF2F1, GTF2F2, GTF2H1, GTF2H2, GTF2H3, GTF2H4, GTF2H5, GTF2I, GTF2IRD1, GTF3A, GTF3C1, GTF3C2, GTF3C3, GTF3C4, GTF3C5, GTF3C6, GZF1, HAND1, HAND2, HBP1, HCFC1R1, HDGF, HDX, HELT, HES1, HES2, HES3, HES4, HES5, HES6, HES7, HESX1, HEXIM1, HEXIM2, HEY1, HEY2, HEYL, HHEX, HIC1, HIC2, HIF1A, HIF3A, HINFP, HIVEP1, HIVEP2, HIVEP3, HLF, HLTF, HLX, HMBOX1, HMGA1, HMGA2, HMX1, HMX2, HMX3, HNF1A, HNF1B, HNF4A, HNF4G, HOMEZ, HOXA1, HOXA10, HOXA11, HOXA13, HOXA2, HOXA3, HOXA4, HOXA5, HOXA6, HOXA7, HOXA9, HOXB1, HOXB13, HOXB2, HOXB3, HOXB4, HOXB5, HOXB6, HOXB7, HOXB8, HOXB9, HOXC10, HOXC11, HOXC12, HOXC13, HOXC4, HOXC5, HOXC6, HOXC8, HOXC9, HOXD1, HOXD10, HOXD11, HOXD12, HOXD13, HOXD3, HOXD4, HOXD8, HOXD9, HSF1, HSF2, HSF4, HSF5, HSFX2, HSFY1, HSFY2, HTT, IFI16, IGF1R, IKZF1, IKZF2, IKZF3, IKZF4, IKZF5, ILF2, ILF3, INSM1, INSM2, INSR, IRF1, IRF2, IRF3, IRF4, IRF5, IRF6, IRF7, IRF8, IRF9, IRX1, IRX2, IRX3, IRX4, IRX5, IRX6, ISL1, ISL2, ISX, ITGB3BP, ITPR1, JARID2, JDP2, JUN, JUNB, JUND, KCNIP1, KCNIP2, KCNIP3, KCNIP4, KDM5B, KLF1, KLF10, KLF11, KLF12, KLF13, KLF14, KLF15, KLF16, KLF17, KLF2, KLF3, KLF4, KLF5, KLF6, KLF7, KLF8, KLF9, KLHL29, LBX1, LBX2, LEF1, LHX1, LHX2, LHX3, LHX4, LHX5, LHX6, LHX8, LHX9, LIN54, LITAF, LMX1A, LMX1B, LRRFIP1, LTF, LYL1, LZTFL1, LZTS1, MAEL, MAF, MAFA, MAFB, MAFF, MAFG, MAFK, MAX, MAZ, MECOM, MECR, MEF2A, MEF2B, MEF2C, MEF2D, MEIS1, MEIS2, MEIS3, MEOX1, MEOX2, MESP1, MESP2, MGA, MITF, MIXL1, MKX, MLX, MLXIP, MLXIPL, MNT, MNX1, MSC, MSGN1, MSX1, MSX2, MTERF1, MTERF2, MTF1, MTF2, MXD3, MXD4, MXI1, MYB, MYBL1, MYBL2, MYC, MYCL, MYCN, MYEF2, MYF5, MYF6, MYNN, MYOD1, MYOG, MYPOP, MYRF, MYT1, MYT1L, MZF1, NACA, NANOG, NANOGNB, NAP1L1, NAT14, NELFE, NEUROD1, NEUROD2, NEUROD4, NEUROD6, NEUROG1, NEUROG2, NEUROG3, NFAT5, NFATC1, NFATC2, NFATC3, NFATC4, NFE2, NFE2L1, NFE2L2, NFE2L3, NFIA, NFIB, NFIC, NFIL3, NFIX, NFKB1, NFKB2, NFKBIA, NFKBIB, NFX1, NFXL1, NFYA, NFYB, NFYC, NHLH1, NHLH2, NKRF, NKX1-1, NKX1-2, NKX2-1, NKX2-2, NKX2-3, NKX2-4, NKX2-5, NKX2-6, NKX2-8, NKX3-1, NKX3-2, NKX6-1, NKX6-2, NKX6-3, NME1, NME1-NME2, NME2, NOBOX, NONO, NOTO, NPAS1, NPAS2, NPAS3, NPAS4, NPM2, NPM3, NR1D1, NR1D2, NR1H2, NR1H3, NR1H4, NR1I2, NR1I3, NR1I4, NR2C1, NR2C2, NR2E1, NR2E3, NR2F1, NR2F2, NR2F6, NR3C1, NR3C2, NR4A1, NR4A2, NR4A3, NR5A1, NR5A2, NR6A1, NRF1, NRL, NUFIP1, OLIG1, OLIG2, OLIG3, ONECUT1, ONECUT2, ONECUT3, OSGIN2, OSR1, OSR2, OTP, OTX1, OTX2, OVOL1, OVOL2, PATZ1, PAX1, PAX2, PAX3, PAX4, PAX5, PAX6, PAX7, PAX8, PAX9, PBX1, PBX2, PBX3, PBX4, PDS5B, PDX1, PEG3, PGR, PHF1, PHF19, PHF7, PHOX2A, PHOX2B, PHTF1, PHTF2, PINX1, PITX1, PITX2, PITX3, PKNOX1, PKNOX2, PLAG1, PLAGL1, PLAGL2, POU1F1, POU2F1, POU2F2, POU2F3, POU3F1, POU3F2, POU3F3, POU3F4, POU4F1, POU4F2, POU4F3, POU5F1, POU5F1B, POU6F1, POU6F2, PPARA, PPARD, PPARG, PRDM1, PRDM10, PRDM12, PRDM13, PRDM14, PRDM15, PRDM16, PRDM4, PRDM5, PRDM7, PRDM9, PREB, PRMT3, PROP1, PROX1, PROX2, PRRX1, PRRX2, PTF1A, PTGER3, PTTG1, PURA, PURB, RAB5IF, RARA, RARB, RARG, RAX, RAX2, RBCK1, RBMX, RBPJ, RBPJL, REL, RELA, RELB, REST, REXO4, RFX1, RFX2, RFX3, RFX4, RFX5, RFX6, RFX7, RHOXF1, RHOXF2, RLF, RNF141, RNF31, RORA, RORB, RORC, RREB1, RRN3, RSF1, RUNX1, RUNX1T1, RUNX2, RUNX3, RXRA, RXRB, RXRG, SALL1, SALL2, SALL3, SALL4, SATB1, SATB2, SCRT1, SCRT2, SCX, SEBOX, SFPQ, SHOX, SHOX2, SHPRH, SIM1, SIM2, SIRT6, SIX1, SIX2, SIX3, SIX4, SIX5, SIX6, SKP1, SLC2A4RG, SMAD1, SMAD2, SMAD3, SMAD4, SMAD5, SMAD9, SNAI1, SNAI2, SNAI3, SNAPC1, SNAPC2, SNAPC3, SNAPC4, SNAPC5, SOHLH1, SOHLH2, SOX1, SOX10, SOX11, SOX12, SOX13, SOX14, SOX15, SOX17, SOX18, SOX2, SOX21, SOX3, SOX30, SOX4, SOX5, SOX6, SOX7, SOX8, SOX9, SP1, SP2, SP3, SP4, SP5, SP6, SP7, SP8, SPDEF, SPI1, SPIB, SPIC, SPZ1, SREBF1, SREBF2, SRF, SRXN1, SRY, ST18, STAT1, STAT2, STAT3, STAT4, STAT5A, STAT5B, STAT6, STON1, STON1-GTF2A1L, SUPT4H1, SUPT6H, TAF1, TAF11, TAF13, TAF15, TAF1A, TAF1B, TAF1C, TAF1L, TAF2, TAF3, TAF4, TAF4B, TAF5, TAF6, TAF7, TAF7L, TAF8, TAF9, TAF9B, TAL1, TAL2, TBC1D2B, TBP, TBPL1, TBPL2, TBR1, TBX1, TBX10, TBX15, TBX18, TBX19, TBX2, TBX20, TBX21, TBX22, TBX3, TBX4, TBX5, TBX6, TBXT, TCEA1, TCEA2, TCEA3, TCEAL1, TCEAL2, TCEAL3, TCEAL4, TCEAL5, TCEAL6, TCEAL7, TCEAL8, TCERG1, TCF12, TCF15, TCF19, TCF21, TCF23, TCF24, TCF25, TCF3, TCF4, TCF7, TCF7L1, TCF7L2, TCFL5, TEAD1, TEAD2, TEAD3, TEAD4, TEF, TFAM, TFAP2A, TFAP2B, TFAP2C, TFAP2D, TFAP2E, TFAP4, TFCP2, TFCP2L1, TFDP1, TFDP2, TFDP3, TFE3, TFEB, TFEC, TGIF1, TGIF2, TGIF2LX, TGIF2LY, THAP1, THRA, THRB, TIA1, TIAL1, TLX1, TLX2, TLX3, TOX, TOX2, TOX3, TOX4, TP53, TP63, TP73, TPRX1, TRPS1, TSC22D1, TSC22D3, TSC22D4, TSHZ1, TSHZ2, TSHZ3, TTF1, TTF2, TUB, TULP3, TULP4, TWIST1, TWIST2, UBP1, UBTF, UNCX, USF1, USF2, USP7, VAX1, VAX2, VBP1, VDR, VENTX, VEZF1, VSX1, VSX2, WT1, XAB2, XBP1, YBX1, YBX2, YBX3, YY1, YY2, ZBED1, ZBTB1, ZBTB14, ZBTB16, ZBTB17, ZBTB18, ZBTB2, ZBTB20, ZBTB21, ZBTB22, ZBTB24, ZBTB25, ZBTB26, ZBTB3, ZBTB32, ZBTB33, ZBTB43, ZBTB47, ZBTB48, ZBTB49, ZBTB6, ZBTB7A, ZBTB7B, ZC3H8, ZDHHC15, ZDHHC16, ZDHHC5, ZDHHC7, ZEB1, ZEB2, ZFAT, ZFHX2, ZFHX3, ZFHX4, ZFP28, ZFP30, ZFP36L1, ZFP36L2, ZFP37, ZFP42, ZFP57, ZFP64, ZFP69, ZFP82, ZFX, ZFY, ZGPAT, ZIC1, ZIC2, ZIC3, ZIC4, ZIC5, ZKSCAN1, ZKSCAN3, ZKSCAN4, ZKSCAN5, ZKSCAN7, ZKSCAN8, ZMAT3, ZNF10, ZNF100, ZNF101, ZNF107, ZNF112, ZNF117, ZNF12, ZNF124, ZNF132, ZNF133, ZNF134, ZNF135, ZNF136, ZNF138, ZNF140, ZNF141, ZNF142, ZNF143, ZNF146, ZNF148, ZNF154, ZNF155, ZNF157, ZNF16, ZNF160, ZNF165, ZNF169, ZNF174, ZNF175, ZNF177, ZNF18, ZNF180, ZNF184, ZNF189, ZNF19, ZNF195, ZNF197, ZNF20, ZNF200, ZNF202, ZNF205, ZNF207, ZNF208, ZNF211, ZNF213, ZNF214, ZNF215, ZNF217, ZNF219, ZNF221, ZNF222, ZNF223, ZNF224, ZNF225, ZNF226, ZNF227, ZNF23, ZNF230, ZNF232, ZNF235, ZNF236, ZNF239, ZNF24, ZNF248, ZNF250, ZNF253, ZNF254, ZNF256, ZNF257, ZNF263, ZNF264, ZNF266, ZNF268, ZNF274, ZNF275, ZNF277, ZNF280A, ZNF280B, ZNF281, ZNF282, ZNF283, ZNF286A, ZNF287, ZNF292, ZNF296, ZNF3, ZNF30, ZNF300, ZNF302, ZNF304, ZNF317, ZNF319, ZNF32, ZNF324, ZNF331, ZNF333, ZNF337, ZNF33A, ZNF33B, ZNF34, ZNF341, ZNF343, ZNF345, ZNF347, ZNF35, ZNF350, ZNF354B, ZNF354C, ZNF358, ZNF367, ZNF37A, ZNF384, ZNF394, ZNF395, ZNF396, ZNF397, ZNF398, ZNF407, ZNF408, ZNF41, ZNF410, ZNF418, ZNF423, ZNF426, ZNF43, ZNF430, ZNF431, ZNF433, ZNF436, ZNF438, ZNF439, ZNF44, ZNF440, ZNF441, ZNF442, ZNF443, ZNF444, ZNF445, ZNF449, ZNF45, ZNF454, ZNF461, ZNF462, ZNF471, ZNF473, ZNF479, ZNF483, ZNF488, ZNF490, ZNF510, ZNF514, ZNF516, ZNF519, ZNF521, ZNF524, ZNF534, ZNF540, ZNF544, ZNF546, ZNF547, ZNF549, ZNF550, ZNF551, ZNF554, ZNF555, ZNF556, ZNF557, ZNF558, ZNF559, ZNF560, ZNF564, ZNF565, ZNF566, ZNF568, ZNF569, ZNF570, ZNF571, ZNF577, ZNF582, ZNF583, ZNF584, ZNF585A, ZNF585B, ZNF586, ZNF587, ZNF589, ZNF592, ZNF593, ZNF626, ZNF627, ZNF628, ZNF639, ZNF652, ZNF655, ZNF675, ZNF695, ZNF70, ZNF704, ZNF708, ZNF71, ZNF711, ZNF713, ZNF74, ZNF75A, ZNF75D, ZNF76, ZNF77, ZNF777, ZNF79, ZNF799, ZNF8, ZNF80, ZNF81, ZNF83, ZNF84, ZNF85, ZNF875, ZNF90, ZNF91, ZNF92, ZNF93, ZRANB2, ZSCAN10, ZSCAN12, ZSCAN16, ZSCAN2, ZSCAN21, ZSCAN22, ZSCAN26, ZSCAN31, ZSCAN32, ZSCAN4, ZSCAN5A, ZSCAN9, ZXDA, ZXDB, ZXDC, ZZZ3

Column: 12943_2019_1094_MOESM2_ESM.xls-Table_S4-Unnamed_3
Genes (6): CNBP, ENO1, HDGF, NAP1L1, NONO, SFPQ
